Paper: PMC9236525
Source: Rummagene, which extracts columns of genes from supplementary tables. Genes are given as human symbols even where the study used another organism, and not in the table's order.

Column: opth-16-2093.nxml--Biomarker_Gene
Caption: the VL- and VL+ groups yielded 6 genes with statistically significant differences in expression (**Table 3**)  Comparison of the Fold-Changes from the (VL-) and (VL+) GroupsEDN1CATABCA1NCAM1GPX1
Genes (42): BDNF FCER2 HSPD1 MYOC MMP14 SOD1 BIRC6 ENO1 CALD1 EDN1 TFAP2A NLRP2 EFNA1 VDAC2 CYP46A1 HTT OLR1 NFRKB CAT NPPA TMCO1 EPO VEGFA CAV2 PGAM1 DYNC1H1 ATOH7 GAS7 ERCC5 CDR2 NCAM1 PSMA7 AIFM1 VIM CAV1 HSPA1B MMP9 ANXA1 ITK TP53 IL2 SIX1

Column: opth-16-2093.nxml--Gene_Symbol
Caption: the VL- and VL+ groups yielded 6 genes with statistically significant differences in expression (**Table 3**)  Comparison of the Fold-Changes from the (VL-) and (VL+) GroupsEDN1CATABCA1NCAM1GPX1
Genes (5): NCAM1 CAT EDN1 ABCA1 GPX1
